Gene lists read by software from the paper's tables and supplementary files (Rummagene). Names were converted to human gene symbols, whatever the organism studied; row order is not kept.

Genes (43): HLTF, ITGAD, ABCA3, NPTX2, FABP3, FADS3, ECM1, C4orf50, C1QL2, ME3, MEN1, TTC39C, STARD4, POLR2D, CCN3, SNRPF, PDZD7, LPIN1, ARSG, BHMT, MAP3K9, DGKB, RELN, SKP2, PWWP3B, SLC45A4, SPARC, SLC26A4, KIF17, TAAR9, NEUROD2, DACH1, ZBED4, CEP20, RASSF5, DOP1A, ZNF677, TRPM2, RIPOR2, IFITM10, LBHD2, LRRK1, TENM4
Column: 401_2026_2981_MOESM14_ESM.xlsx-DEG_LB_vs_LB-_GM-Gene

Genes (29): RELN, PDE8B, POU3F1, RRP12, RHOF, GPR179, ALX1, DOLPP1, MMAB, NOD2, ATP8B1, MIPEP, SFRP2, SSC5D, SACK1B, HPSE2, PBOV1, SPARC, C16orf46, SMCO2, DGKB, MINDY4, SEC14L4, ITGA11, OR4K14, EFCAB12, HDGFL1, CXCL14, ZDHHC23
Column: 401_2026_2981_MOESM14_ESM.xlsx-DEG_LBsur_vs_LB-_GM-Gene

Genes (130): EFHD2, PRKAR1A, PMP22, APP, QKI, EPHX1, SNAP25, FXYD1, ATP1A3, SYN1, GUCY1B1, NPTN, RAB3C, NDRG4, ATP1A2, RAB3A, ENO2, PCM1, NAP1L2, PLEKHM2, ERBIN, GPX4, PPP3CB, SV2A, MAP2K1, GFAP, PREPL, CDK14, PLPP3, PSAT1, CST3, PEBP1, PFN2, PPP1R3C, GDA, MRO, S100B, CHGB, A2M, YWHAG, HEPACAM, ZNF428, AEBP1, USP11, NSF, UCHL1, SYP, RTN1, BAG3, CALM3, ETNPPL, GDI1, PTN, VIM, NTRK2, SH3GL2, SDC2, NRSN1, ANXA6, FBXW7, SNCA, CREG2, FABP3, NDUFS2, DTNA, GRIN1, SNTA1, THY1, ATP1B1, FTH1, SERPINI1, NEFM, GDPD2, PKN1, PNMA2, STMN2, ENC1, CABP1, C1orf198, MT-ND2, FAM131B, PTGDS, SOX2, PSMC5, SORBS1, PDK4, TAGLN3, RALYL, AQP1, GATM, PALLD, NGRN, TSPYL1, SYT1, RAB6B, ARHGEF25, SOD2, G3BP2, NAP1L5, PRDX6, CHGA, SYN2, EID1, RTN4, RPAIN, PTPRZ1, ATP6V1A, SULT4A1, LY6K, SV2B, PEG3, CLSTN1, CD74, MLF2, IGFBP7, ADGRF5, CNN3, PRKAR1B, SPRYD3, RNF187, MLLT11, LRP4, CLDN5, SNCB, CFAP36, KLHDC3, S100A1, PMP2, PLEKHB1, NDRG2
Column: 401_2026_2981_MOESM16_ESM.xlsx-DEG_LB_SNCA_high_vs_low_GM-Gene

Genes (345): COPZ1, CHGA, AQP4, SYT1, SH3BP5, STRBP, ATP1A1, VAT1L, TOMM20, PLEKHB1, BMERB1, RAPGEF3, APCDD1, S100A1, AHCYL1, FLOT1, RALYL, ATP2A2, KIFAP3, AFG3L2, CABP1, SUGP2, SERINC1, CA2, PTTG1IP, SAE1, SFXN5, PNMA8A, SNTA1, SCG5, C1orf198, TP53BP2, MLC1, SLC9A6, TTYH1, RGS4, CLSTN1, PINK1, SLC1A2, FSTL5, NELL2, G3BP2, GRIA1, SYN1, KLHL2, NRCAM, BEX4, MTSS2, PTGDS, NDRG2, CNRIP1, SYP, CDK14, ETNPPL, NSF, MRFAP1L1, PALLD, ATP9A, FAM107A, PRKCA, PA2G4, WIF1, PRKAR1B, AMPH, BMP7, GPR37L1, TAGLN3, SLC1A3, DTNA, GOLIM4, PPM1A, WLS, MTCH1, ZNF365, DNAJA2, BAG3, RAB3GAP1, NRXN1, TUBB2B, SYBU, SERPINI1, SLC14A1, MERTK, STK24, PADI2, TSPYL1, PRKCB, STXBP1, TSPAN13, NUDT3, GDA, OPCML, CPE, F3, GLS, MT3, PGRMC1, TPP1, PLPP3, ATP1B1, ITGB4, TMEM59L, PEG3, CLDN5, IRAG1, RAB3C, GADD45GIP1, ATP6V1A, MYLK, HERC1, SDC4, PAFAH1B1, PPP3CA, GABRG1, PTPRZ1, SLC8A1, ATP1B2, NAP1L2, PGM2L1, ZSWIM9, PPP1R3C, OXR1, LHX2, ALDH6A1, PNMA1, C1orf115, ATP6V1B2, SPARC, NCEH1, ALDH4A1, HSPA12A, PSMG3, MAP7D2, PPP1R3F, NDUFB5, S1PR1, ALDH1L1, ID4, PDK4, CST3, RGS5, SV2A, ENC1, NEGR1, SMAD9, SLCO2B1, RABAC1, ATP1A2, PRKAR1A, ERBIN, LYVE1, FBXO44, DNM1, CHGB, PRXL2A, HPRT1, ARHGEF25, HEPACAM, ETNK1, CCDC92, SCAMP5, GJB6, INPP5F, OAF, SHANK1, NEK6, EFEMP1, RHOBTB3, SLC25A4, EFHD2, SMYD2, SYNJ1, S100B, PKM, ITM2C, GATM, PLXNB1, SNCA, SPTBN4, GRIN1, P2RY12, TMSB10, PLEKHM2, ARRDC3, MAGEE1, STMN2, ACSBG1, PJA1, PSAT1, LUZP1, KIF3A, RNF220, FTH1, EIF1B, WASF1, CREG2, PSMC3, THY1, CAT, DCLK1, CFL1, MYBPC1, NFIB, RNF187, HNRNPUL2, SDC2, DMTN, NDFIP1, PNMA8B, SLC22A17, ZFAND3, SEPTIN3, BASP1, TRIM36, ELMOD1, GRAMD2B, RHBDD2, ADD3, FXYD5, S100A13, SPIN1, ANXA6, FGFR2, VSIR, FXYD1, DIRAS2, STON2, IGFBP7, SPINK2, KCNQ3, GAP43, RAB6B, HSPB1, VIM, PARD3, CDC42EP4, SNAP25, RIN3, PTN, SV2B, NCALD, PREX2, CLSTN3, PCMT1, RANBP3L, PRNP, PMP2, ALDH2, LMO2, STX1B, GNA13, IFI6, COPRS, SOWAHA, RAB6A, KIF21A, IDH2, LIFR, CLIP2, PMP22, TMEM130, MARCKSL1, PPP3CB, MAGEH1, GAS7, NGRN, CYBRD1, ZMYND11, MAP1B, ZDHHC22, TUBA4A, CCT6A, TMBIM1, CADPS, MRO, BEX1, NEFH, LRP4, KLHDC3, UCHL1, CDC42SE2, PON2, COX11, PEBP1, GUCY1B1, A2M, TPRG1L, USP11, CSRP1, OPTN, FNBP1, KIAA0513, EPHX1, PACSIN1, FAM184A, SLC7A11, DCTN1, MSN, SH3GL2, MT-ND2, PREPL, IFI16, ZFP36L2, SNX10, NEFM, GPRC5B, DHCR24, SLC6A15, LMO3, AGT, DDX24, PAX6, ENO2, LGALS3, CADPS2, GP1BB, FBXW7, CFAP36, KIDINS220, AEBP1, RPRM, BCAN, PNMA2, COX7A2L, DNAH7, MLF2, NPTN, CNN3, BEX3, RTN4, APOD, SLITRK2, PBXIP1, LONRF2, MT-ND6, NTRK2, ITFG1, VSNL1, HK1, SOCS3, MADD, NUDCD3, ATP2B1, RTN1, SASH1
Column: 401_2026_2981_MOESM16_ESM.xlsx-DEG_LBsur_SNCA_high_vs_low_GM-Gene

Paper: PMC12835040 (part 6 of 6)
